Gene lists read by software from the paper's tables and supplementary files (Rummagene). Names were converted to human gene symbols, whatever the organism studied; row order is not kept.

Genes (13): ADIPOQ, CASP1, CCL2, CEBPA, GRN, IL1B, IL6, LEP, LEPR, PPARG, PPARGC1A, RARRES2, TNF
Column: gutjnl-2021-324603supp008.xlsx-EpiVsOtherAT-Unnamed_0

Genes (9): CASP1, CCL2, CEBPA, IL1B, IL6, LEP, PPARG, PPARGC1A, TNF
Column: gutjnl-2021-324603supp008.xlsx-EpiISvsIR-Unnamed_0

Genes (18): ARHGAP25, CACNG1, CUX1, FABP1, HOXD10, HOXD12, HOXD3, KIF26B, LRAT, MLC1, PCDH7, PDE10A, PRDM16, PRIM2, SIM2, TBX5, TRIM29, WT1
Column: gutjnl-2021-324603supp012.xlsx-EpiISvsOtherATIS-Genes

Genes (2357): A1BG, A2M, AAMDC, AARS1, AASDHPPT, ABCA8, ABHD10, ABHD14B, ABHD15, ABHD5, ABI3BP, ABLIM1, ABRACL, ABRAXAS2, ACAA1, ACAA2, ACACA, ACACB, ACAD11, ACAD9, ACADL, ACADM, ACADS, ACADSB, ACADVL, ACAT1, ACAT2, ACE, ACLY, ACO1, ACO2, ACOT1, ACOT13, ACOT9, ACOX1, ACP1, ACSF2, ACSL1, ACSL3, ACSL4, ACSL5, ACSS2, ACSS3, ACTA1, ACTB, ACTG1, ACTG2, ACTL6A, ACTN1, ACTN4, ACTR10, ACTR1A, ACTR1B, ACTR2, ACTR3, ACY1, ACYP2, ADA, ADAM10, ADD1, ADD3, ADH1B, ADH1C, ADH5, ADH7, ADHFE1, ADIPOQ, ADIRF, ADK, ADPGK, ADPRS, ADRM1, ADSL, ADSS1, ADSS2, AEBP1, AFM, AGFG1, AGK, AGL, AGO2, AGPAT2, AGPS, AGRN, AGT, AHCY, AHCYL1, AHNAK, AHNAK2, AHSA1, AHSG, AHSP, AIDA, AIFM1, AIFM2, AIMP1, AIMP2, AIP, AK1, AK2, AK3, AK4, AKAP12, AKR1A1, AKR1B1, AKR1C1, AKR1C2, AKR1C3, AKR1D1, AKR7A2, ALAD, ALB, ALDH16A1, ALDH1A1, ALDH1A2, ALDH1A3, ALDH1B1, ALDH1L1, ALDH2, ALDH3A2, ALDH4A1, ALDH5A1, ALDH6A1, ALDH7A1, ALDH9A1, ALDOA, ALDOC, ALOX5AP, AMBP, ANG, ANK1, ANK2, ANKFY1, ANO6, ANP32A, ANP32B, ANPEP, ANXA1, ANXA11, ANXA2, ANXA3, ANXA4, ANXA5, ANXA6, ANXA7, ANXA8, AOC3, AOX1, AP1B1, AP1G1, AP1M1, AP2A1, AP2A2, AP2B1, AP2M1, AP2S1, AP3B1, AP3M1, AP3S1, APBB1IP, APCS, APEH, APEX1, API5, APIP, APMAP, APOA1, APOA2, APOA4, APOB, APOC1, APOC2, APOC3, APOD, APOE, APOH, APOL1, APOL2, APOM, APOO, APOOL, APPL1, APRT, ARAP1, ARCN1, ARF1, ARF4, ARF6, ARHGAP1, ARHGDIA, ARHGDIB, ARHGEF2, ARL1, ARL3, ARL6IP5, ARL8A, ARL8B, ARPC1A, ARPC1B, ARPC2, ARPC3, ARPC4-TTLL3, ARPC5, ARRB1, ASAH1, ASL, ASPA, ASPH, ASPN, ASS1, ATAD3A, ATG3, ATIC, ATL3, ATOX1, ATP13A1, ATP1A1, ATP1B1, ATP1B3, ATP2A2, ATP2B4, ATP5F1A, ATP5F1B, ATP5F1C, ATP5F1D, ATP5F1E, ATP5ME, ATP5MF, ATP5MF-PTCD1, ATP5MG, ATP5MK, ATP5PB, ATP5PD, ATP5PO, ATP6V0D1, ATP6V1A, ATP6V1B2, ATP6V1C1, ATP6V1E1, ATP6V1G1, ATRN, AZGP1, B2M, BAG2, BAG3, BAG6, BANF1, BASP1, BCAM, BCAP31, BCAT2, BCHE, BCKDHA, BCKDHB, BCL2L13, BCL2L2, BDH2, BGN, BIN1, BKGD, BLMH, BLVRA, BLVRB, BOD1L1, BOLA2, BPGM, BPHL, BPNT1, BRK1, BROX, BSG, BST1, BST2, BTD, BTNL9, BUB3, BZW1, BZW2, C16orf46, C1QA, C1QB, C1QBP, C1QC, C1R, C1S, C1orf198, C2, C3, C4A, C4B, C4BPA, C5, C6, C7, C8A, C8B, C8G, C9, CA1, CA2, CA3, CA4, CAB39, CACNA2D1, CACYBP, CAD, CALB2, CALD1, CALM2, CALR, CALU, CAMK1, CAMK2D, CAMP, CAND1, CANX, CAP1, CAP2, CAPG, CAPN1, CAPN2, CAPNS1, CAPZA1, CAPZA2, CAPZB, CARHSP1, CARS1, CASP1, CAST, CAT, CAV1, CAV2, CAVIN1, CAVIN2, CAVIN3, CBR1, CBR3, CCAR2, CCDC22, CCDC47, CCS, CCT2, CCT3, CCT4, CCT5, CCT6A, CCT7, CCT8, CD109, CD14, CD151, CD163, CD209, CD248, CD276, CD300LG, CD34, CD36, CD44, CD47, CD59, CD5L, CD63, CD68, CD74, CD81, CD9, CD93, CDC37, CDC42, CDH13, CDH5, CDIPT, CDK5RAP2, CDK5RAP3, CDKN2C, CDS2, CDV3, CEACAM1, CES1, CES2, CFB, CFD, CFH, CFHR1, CFI, CFL1, CFL2, CHCHD3, CHID1, CHL1, CHMP4A, CHMP4B, CHMP6, CHP1, CISD1, CISD2, CISD3, CKAP4, CKAP5, CKB, CKMT1A, CLEC14A, CLEC3B, CLIC1, CLIC2, CLIC4, CLIC5, CLIP1, CLMP, CLPTM1, CLTA, CLTB, CLTC, CLU, CLUH, CMA1, CMBL, CMPK1, CNBP, CNDP2, CNN1, CNN3, CNOT1, CNOT12, CNP, CNPY2, CNRIP1, CNTFR, COASY, COBLL1, COL12A1, COL14A1, COL15A1, COL18A1, COL1A1, COL1A2, COL4A1, COL4A2, COL6A1, COL6A2, COL6A3, COLEC12, COLGALT1, COMMD3, COMMD9, COMT, COPA, COPB1, COPB2, COPE, COPG1, COPS2, COPS3, COPS4, COPS5, COPS6, COPS7A, COPS8, COPZ1, COPZ2, COQ6, COQ8A, COQ9, CORO1A, CORO1B, CORO1C, CORO7-PAM16, COTL1, COX4I1, COX5A, COX5B, COX6B1, COX6C, COX7A1, COX7A2, COX7A2L, COXFA4, CPA3, CPB2, CPM, CPN1, CPN2, CPNE1, CPNE3, CPOX, CPPED1, CPQ, CPT1A, CPT2, CPVL, CRAT, CRELD1, CRIP1, CRIP2, CRK, CRKL, CRYAB, CRYL1, CRYZ, CRYZL1, CS, CSAD, CSDE1, CSE1L, CSK, CSNK2A1, CSNK2B, CSPG4, CSRP1, CSRP2, CST3, CSTA, CSTB, CTBP1, CTHRC1, CTNNA1, CTNNA2, CTNNB1, CTNND1, CTSA, CTSB, CTSC, CTSD, CTSG, CTSZ, CTTN, CUL2, CUL3, CUL5, CYB5A, CYB5B, CYB5R1, CYB5R3, CYBA, CYBB, CYC1, CYCS, CYFIP1, CYGB, CYRIB, CZIB, DAB2, DAD1, DAG1, DARS1, DARS2, DAZAP1, DBI, DBN1, DBNL, DBT, DCAF8, DCAKD, DCN, DCPH1, DCPS, DCTN1, DCTN2, DCTN3, DCTN4, DCUN1D1, DCUN1D3, DCXR, DDAH1, DDAH2, DDB1, DDHD2, DDI2, DDOST, DDR2, DDRGK1, DDT, DDX1, DDX17, DDX39B, DDX3X, DDX5, DDX6, DECR1, DEK, DENND10, DERA, DERL1, DES, DFFA, DGLUCY, DHODH, DHRS1, DHRS11, DHRS4, DHRS7, DHX15, DHX9, DIAPH1, DIAPH2, DLAT, DLD, DLG1, DLST, DMD, DMTN, DNAJA1, DNAJA2, DNAJB1, DNAJB11, DNAJB2, DNAJB4, DNAJC11, DNAJC13, DNM1L, DNM2, DNPEP, DNPH1, DOCK1, DOCK11, DOP1B, DPM1, DPM3, DPP3, DPP4, DPP7, DPT, DPYD, DPYSL2, DPYSL3, DRG1, DSG1, DSG2, DSP, DSTN, DTYMK, DUSP23, DUSP3, DUT, DYNC1H1, DYNC1I2, DYNC1LI1, DYNC1LI2, DYNLL1, DYNLL2, DYNLRB1, DYNLT1, DYSF, ECH1, ECHDC1, ECHDC3, ECHS1, ECI1, ECI2, ECM1, ECPAS, EEA1, EEF1A1, EEF1B2, EEF1D, EEF1E1, EEF1G, EEF2, EFEMP1, EFHD2, EFNB1, EFTUD2, EGFR, EHD1, EHD2, EHD4, EHHADH, EIF1, EIF1AY, EIF2B1, EIF2S1, EIF2S2, EIF2S3, EIF3A, EIF3B, EIF3C, EIF3D, EIF3E, EIF3F, EIF3G, EIF3H, EIF3I, EIF3K, EIF3L, EIF3M, EIF4A1, EIF4A2, EIF4A3, EIF4B, EIF4E, EIF4G1, EIF4G2, EIF4H, EIF5, EIF5A, EIF5B, EIF6, EIPR1, ELANE, ELAVL1, ELOB, ELOC, EMC1, EMC2, EMC3, EMD, EMILIN1, EML2, EML3, ENG, ENO1, ENO2, ENPEP, ENPP1, ENTPD1, EPB41, EPB41L1, EPB41L2, EPB41L3, EPB42, EPDR1, EPHX1, EPHX2, EPN1, EPRS1, EPS15, EPS15L1, ERAP1, ERAP2, ERC1, ERGIC1, ERH, ERLEC1, ERLIN1, ERLIN2, ERO1A, ERP29, ERP44, ESAM, ESD, ESYT1, ESYT2, ETF1, ETFA, ETFB, ETFDH, ETHE1, EWSR1, EXOC4, EXOC8, EZR, F11R, F12, F13A1, F13B, F2, FABP3, FABP4, FABP5, FAH, FAHD1, FAHD2A, FAM114A1, FAM120A, FARSA, FARSB, FASN, FBL, FBLN1, FBLN2, FBLN5, FBN1, FBP1, FBXO7, FCER1G, FCGBP, FCGRT, FCN3, FDPS, FDXR, FECH, FERMT2, FERMT3, FETUB, FGA, FGB, FGG, FH, FHL1, FIS1, FKBP11, FKBP15, FKBP1A, FKBP2, FKBP3, FKBP4, FKBP8, FKBP9, FLAD1, FLII, FLNA, FLNB, FLNC, FLOT1, FLOT2, FMNL2, FMOD, FN1, FN3K, FN3KRP, FNTA, FNTB, FOLR2, FSCN1, FSTL1, FTH1, FTL, FUBP1, FUCA1, FUS, FYCO1, G3BP1, G6PD, GAA, GALE, GALK1, GALM, GALT, GANAB, GAPDH, GART, GATD3, GBE1, GBP1, GBP2, GC, GCA, GCDH, GCLC, GCLM, GCN1, GDI1, GDI2, GET3, GFM1, GFPT1, GFUS, GGCT, GGT5, GIMAP4, GLB1, GLG1, GLIPR2, GLO1, GLRX, GLRX3, GLUD1, GLUL, GLYAT, GM2A, GMDS, GMFB, GMPPA, GMPPB, GMPR2, GNA11, GNA13, GNAI1, GNAI2, GNAI3, GNAQ, GNAS, GNB1, GNB2, GNB4, GNG12, GNG2, GNPDA1, GNS, GOLGA2, GOLGA3, GOT1, GOT2, GP1BA, GPAM, GPC1, GPC6, GPD1, GPD1L, GPD2, GPI, GPLD1, GPNMB, GPS1, GPT, GPX1, GPX3, GPX4, GRB2, GRHPR, GRPEL1, GSN, GSPT1, GSR, GSS, GSTK1, GSTM1, GSTM2, GSTM3, GSTO1, GSTP1, GSTT1, GSTZ1, GUK1, GULP1, GUSB, GYG1, GYG2, GYS1, H1-0, H1-10, H1-2, H1-4, H1-5, H2AC20, H2AC6, H2AZ2, H2BC21, H3-3B, H3-7, H4C1, H6PD, HACD2, HACD3, HACL2, HADH, HADHA, HADHB, HAGH, HARS1, HBA1, HBB, HBD, HBG2, HBQ1, HBZ, HCFC1, HCLS1, HDDC2, HDDC3, HDGF, HDHD2, HDHD3, HDLBP, HEBP1, HEBP2, HECTD4, HEPACAM, HEXA, HEXB, HGFAC, HGS, HIBADH, HIBCH, HIGD1A, HIGD2A, HIKESHI, HINT1, HINT2, HINT3, HIP1, HK1, HK2, HLA-A, HLA-B, HLA-DPA1, HLA-DPB1, HLA-DRA, HLA-DRB1, HM13, HMBS, HMCN1, HMGB1, HMGB2, HMGCL, HMOX1, HNMT, HNRNPA0, HNRNPA1, HNRNPA2B1, HNRNPA3, HNRNPAB, HNRNPC, HNRNPD, HNRNPDL, HNRNPF, HNRNPH1, HNRNPH3, HNRNPK, HNRNPL, HNRNPM, HNRNPR, HNRNPU, HNRNPUL1, HNRNPUL2, HOOK3, HP, HP1BP3, HPCAL1, HPR, HPRT1, HPX, HRAS, HRG, HSD11B1, HSD17B10, HSD17B11, HSD17B12, HSD17B4, HSD17B8, HSDL2, HSP90AA1, HSP90AB1, HSP90B1, HSPA12A, HSPA12B, HSPA1B, HSPA1L, HSPA2, HSPA4, HSPA5, HSPA8, HSPA9, HSPB1, HSPB6, HSPB8, HSPD1, HSPE1, HSPG2, HSPH1, HUWE1, HYI, HYOU1, IAH1, IARS1, IARS2, ICAM1, IDE, IDH1, IDH2, IDH3A, IDH3B, IDH3G, IFI16, IGF2R, IGFALS, IGLL5, ILF2, ILF3, ILK, IMMT, IMPA1, IMPDH2, INF2, IPO5, IPO7, IQGAP1, IQGAP2, ISG15, ISLR, ISOC1, ISOC2, IST1, ISYNA1, ITGA1, ITGA2B, ITGA3, ITGA5, ITGA6, ITGA7, ITGAM, ITGAV, ITGB1, ITGB2, ITGB3, ITGB4, ITGB5, ITIH1, ITIH2, ITIH3, ITIH4, ITIH5, ITLN1, ITSN1, IVD, JAGN1, JCHAIN, JUP, KANK1, KANK2, KANK3, KANK4, KARS1, KCTD12, KDSR, KGD4, KHDRBS1, KHSRP, KIF13B, KIF5B, KLC1, KLKB1, KMT2A, KNG1, KPNA4, KPNB1, KRT18, KTN1, KYAT3, L3HYPDH, LACTB, LACTB2, LAMA2, LAMA4, LAMA5, LAMB1, LAMB2, LAMC1, LAMP1, LAMP2, LAMTOR1, LAMTOR2, LAMTOR3, LAMTOR5, LANCL1, LANCL2, LAP3, LARS1, LASP1, LBP, LCN2, LCP1, LDHA, LDHB, LDHD, LEMD2, LEP, LETM1, LGALS1, LGALS3, LGALS3BP, LGMN, LHPP, LILRB5, LIMA1, LIMCH1, LIMS1, LIN7C, LIPE, LMAN1, LMAN2, LMCD1, LMNA, LMNB1, LMNB2, LMOD1, LNPEP, LONP1, LPA, LPCAT3, LPL, LPP, LRG1, LRP1, LRPAP1, LRPPRC, LRR1, LRRC47, LRRC57, LRRC59, LRRN4, LSM2, LSM5, LSM6, LSM8, LSS, LTA4H, LTBP2, LTBP4, LTF, LUC7L2, LUM, LXN, LYN, LYPLA1, LYPLAL1, LYRM4, LYVE1, LYZ, M6PR, MACF1, MACROH2A1, MAGOHB, MAL2, MAN2C1, MANF, MAOA, MAOB, MAP1B, MAP1S, MAP2K1, MAP2K2, MAP3K20, MAP4, MAPK1, MAPK14, MAPK3, MAPK9, MAPRE1, MARCKS, MAT2A, MAT2B, MATR3, MAVS, MCAM, MCCC1, MCCC2, MCEE, MCTS1, MDH1, MDH2, ME1, ME2, ME3, MELTF, MESD, MEST, METAP2, METTL26, MFAP4, MFAP5, MGLL, MGMT, MGST1, MGST3, MIA3, MICOS13, MIF, MIOS, MKI67, MLEC, MLYCD, MMAB, MME, MMRN2, MMUT, MOB1A, MOGS, MPC2, MPDU1, MPI, MPO, MPP1, MPST, MRAS, MRC1, MRC2, MRGPRF, MRI1, MRPL38, MRPS23, MSLN, MSN, MSR1, MSRA, MT-CO2, MTAP, MTCH2, MTDH, MTHFD1, MTMR12, MTPN, MTREX, MTURN, MTX1, MVP, MXRA7, MYADM, MYCBP2, MYDGF, MYG1, MYH10, MYH11, MYH14, MYH9, MYL12A, MYL6, MYLK, MYO18A, MYO1C, MYO1D, MYO6, MYOF, NACA, NADK2, NAE1, NAGK, NAGLU, NAMPT, NANS, NAP1L1, NAP1L4, NAPA, NAPG, NAPRT, NARS1, NASP, NAXD, NAXE, NCEH1, NCKAP1, NCLN, NCSTN, NDRG1, NDRG2, NDUFA10, NDUFA11, NDUFA12, NDUFA13, NDUFA2, NDUFA5, NDUFA6, NDUFA7, NDUFA8, NDUFA9, NDUFAB1, NDUFAF2, NDUFB10, NDUFB3, NDUFB4, NDUFB7, NDUFB9, NDUFC2, NDUFS1, NDUFS2, NDUFS3, NDUFS4, NDUFS5, NDUFS6, NDUFS7, NDUFS8, NDUFV1, NDUFV2, NEDD8, NEK7, NEK9, NES, NFU1, NHERF1, NHERF2, NHLRC2, NIBAN2, NID1, NID2, NIF3L1, NIPSNAP2, NIPSNAP3A, NIPSNAP3B, NIT1, NIT2, NME1, NME1-NME2, NME3, NMT1, NMT2, NNMT, NNT, NOL3, NOMO1, NONO, NOP58, NOTCH2, NPC2, NPEPL1, NPEPPS, NPLOC4, NPM1, NPR1, NPTN, NQO1, NQO2, NRBP1, NRP1, NRP2, NSDHL, NSF, NSFL1C, NT5DC1, NT5E, NTM, NTPCR, NUBP1, NUCB1, NUCLEOLIN, NUDC, NUDCD2, NUDT16, NUDT21, NUDT5, NUMA1, NUP155, NUP93, NUTF2, OAT, OCIAD1, OGA, OGDH, OGN, OLA1, OLFML1, OLFML3, OPA1, OPLAH, OPTN, ORM1, ORM2, ORMDL3, OSBP, OSBPL1A, OSBPL8, OSTF1, OTUB1, OXCT1, OXSR1, P3H1, P4HA1, P4HB, PA2G4, PABPC1, PABPN1, PACSIN2, PAFAH1B1, PAFAH1B2, PAFAH1B3, PAICS, PAIP1, PAK2, PALLD, PALM, PALM2AKAP2, PALMD, PANK4, PAPSS2, PARK7, PARP1, PARP4, PARVA, PAXX, PBXIP1, PC, PCBD1, PCBP1, PCBP2, PCCA, PCCB, PCDH1, PCK1, PCK2, PCMT1, PCNA, PCOLCE, PCYOX1, PCYT1A, PCYT2, PDCD10, PDCD4, PDCD5, PDCD6, PDCD6IP, PDGFRB, PDHA1, PDHB, PDHX, PDIA3, PDIA4, PDIA5, PDIA6, PDK4, PDLIM1, PDLIM5, PDLIM7, PDS5B, PDXK, PDXP, PEA15, PEBP1, PECAM1, PECR, PEF1, PEPD, PEX19, PF4, PFAS, PFDN1, PFDN2, PFDN5, PFKL, PFKM, PFKP, PFN1, PFN2, PGAM1, PGD, PGK1, PGLS, PGLYRP2, PGM1, PGM2, PGM3, PGM5, PGRMC1, PGRMC2, PHB1, PHB2, PHGDH, PHLDA3, PHLDB1, PHPT1, PHYHD1, PHYKPL, PI4KA, PICALM, PIGK, PIGS, PIK3R4, PIN1, PIP4K2A, PIR, PITHD1, PITPNA, PITPNB, PITRM1, PKLR, PKM, PLA2G4A, PLAAT3, PLCB3, PLCD1, PLD3, PLEC, PLEKHO2, PLG, PLIN1, PLIN3, PLIN4, PLOD1, PLOD2, PLOD3, PLP2, PLPBP, PLPP1, PLPP3, PLS3, PLTP, PLVAP, PLXDC2, PLXNA4, PLXNB2, PLXND1, PML, PMVK, PNP, PNPLA2, PNPLA6, PNPO, PNPT1, PODN, PODXL, POFUT1, POGLUT3, POLR2B, PON1, PON2, POR, POSTN, POTEE, PPA1, PPA2, PPBP, PPCS, PPIA, PPIB, PPL, PPM1A, PPM1F, PPME1, PPP1CA, PPP1CB, PPP1CC, PPP1R12A, PPP1R21, PPP1R7, PPP2CB, PPP2R1A, PPP2R2A, PPP2R5A, PPP3CA, PPP5C, PPP6C, PPT1, PRDX1, PRDX2, PRDX3, PRDX4, PRDX5, PRDX6, PRELP, PREP, PRKACA, PRKACB, PRKAG1, PRKAR1A, PRKAR2A, PRKAR2B, PRKCD, PRKCSH, PRKDC, PRMT5, PRNP, PROCR, PROS1, PRPF8, PRPS1, PRPSAP1, PRPSAP2, PRSS2, PRXL2A, PSAP, PSAT1, PSMA1, PSMA2, PSMA3, PSMA4, PSMA5, PSMA6, PSMA7, PSMB1, PSMB2, PSMB3, PSMB4, PSMB5, PSMB6, PSMB7, PSMB9, PSMC1, PSMC2, PSMC3, PSMC4, PSMC5, PSMC6, PSMD1, PSMD10, PSMD11, PSMD12, PSMD13, PSMD14, PSMD2, PSMD3, PSMD4, PSMD5, PSMD6, PSMD7, PSMD8, PSMD9, PSME1, PSME2, PSMF1, PSPH, PTBP1, PTER, PTGES2, PTGES3, PTGES3L-AARSD1, PTGFRN, PTGIS, PTGR1, PTGR2, PTGS1, PTK2, PTMS, PTP4A2, PTPA, PTPN11, PTPN23, PTPRC, PTPRF, PTPRG, PTPRM, PTPRS, PTRHD1, PURA, PURB, PXDN, PXN, PYCARD, PYCR3, PYGB, PYGL, PYGM, PZP, QDPR, QNG1, QSOX1, RAB10, RAB11B, RAB14, RAB18, RAB1A, RAB1B, RAB21, RAB22A, RAB2A, RAB33B, RAB35, RAB3D, RAB4B, RAB5A, RAB5B, RAB5C, RAB6A, RAB7A, RAB8A, RAB8B, RAB9A, RABGGTA, RAC1, RAC2, RACK1, RAD23A, RAD23B, RAD50, RALA, RALB, RALY, RAN, RANBP1, RANBP2, RAP1A, RAP1B, RAP1GDS1, RAP2B, RARRES2, RARS1, RASIP1, RBBP4, RBM3, RBM8A, RBMX, RBP4, RBP7, RCN1, RDH11, RDH5, RDX, RECQL, REEP5, RENBP, RETSAT, REXO2, RFTN1, RHEB, RHOA, RHOG, RHOT1, RIC8A, RIDA, RIGI, RMDN1, RMDN3, RNF114, RNH1, RNPEP, RO60, ROCK1, ROCK2, RP2, RPA3, RPIA, RPL10, RPL10A, RPL11, RPL12, RPL13, RPL13A, RPL14, RPL15, RPL17, RPL18, RPL18A, RPL19, RPL21, RPL22, RPL23, RPL23A, RPL24, RPL26, RPL27, RPL27A, RPL28, RPL3, RPL30, RPL31, RPL32, RPL34, RPL35, RPL35A, RPL36, RPL37A, RPL38, RPL4, RPL5, RPL6, RPL7, RPL7A, RPL8, RPL9, RPLP0, RPLP1, RPLP2, RPN1, RPN2, RPRD1B, RPS10, RPS11, RPS12, RPS13, RPS14, RPS15A, RPS16, RPS17, RPS18, RPS19, RPS2, RPS20, RPS21, RPS23, RPS24, RPS25, RPS26, RPS27, RPS27A, RPS28, RPS29, RPS3, RPS3A, RPS4X, RPS5, RPS6, RPS7, RPS8, RPS9, RPSA, RRAGC, RRAS, RRAS2, RRBP1, RSU1, RTCA, RTCB, RTN1, RTN3, RTN4, RTRAF, RUVBL1, RUVBL2, S100A1, S100A10, S100A11, S100A13, S100A16, S100A4, S100A6, S100A8, S100A9, S100B, SAA1, SAA2-SAA4, SACM1L, SAMHD1, SAMM50, SAR1A, SAR1B, SBDS, SCAMP2, SCAMP3, SCARA5, SCARB2, SCCPDH, SCFD1, SCIN, SCO1, SCP2, SCPEP1, SCRN1, SCRN2, SDCBP, SDHA, SDHB, SDHC, SDHD, SEC11A, SEC13, SEC14L1, SEC22B, SEC23A, SEC23IP, SEC24A, SEC24C, SEC24D, SEC31A, SEC61A1, SEC61B, SEC61G, SEC62, SEC63, SEL1L, SELENBP1, SERBP1, SERPINA1, SERPINA3, SERPINA4, SERPINA5, SERPINA6, SERPINA7, SERPINB1, SERPINB6, SERPINB9, SERPINC1, SERPIND1, SERPINF1, SERPINF2, SERPING1, SERPINH1, SET, SETD7, SF3A1, SF3B1, SF3B2, SF3B3, SF3B5, SFPQ, SFRP1, SFXN1, SFXN3, SGCD, SGCE, SGCG, SGTA, SH3BGRL, SH3BGRL2, SH3BGRL3, SH3D19, SH3GL1, SH3GLB1, SH3GLB2, SH3KBP1, SHMT1, SHMT2, SI, SIGLEC1, SIGMAR1, SIRPA, SIRT2, SKIC3, SKIC8, SKP1, SLC12A4, SLC16A7, SLC1A5, SLC25A1, SLC25A11, SLC25A12, SLC25A20, SLC25A24, SLC25A3, SLC25A4, SLC25A5, SLC25A6, SLC27A1, SLC27A3, SLC29A1, SLC2A1, SLC2A4, SLC35A4, SLC3A2, SLC44A2, SLC4A1, SLC75A1, SLFN5, SLIRP, SLK, SLTM, SMARCC2, SMC1A, SMC3, SNAP23, SNCA, SNCG, SND1, SNRNP200, SNRNP70, SNRPA, SNRPA1, SNRPD1, SNRPD2, SNRPD3, SNRPF, SNRPN, SNTB2, SNU13, SNX1, SNX12, SNX18, SNX2, SNX3, SNX5, SNX6, SNX9, SOD1, SOD2, SOD3, SORBS1, SORBS2, SORBS3, SORD, SORT1, SPAG9, SPARC, SPARCL1, SPCS2, SPCS3, SPON1, SPR, SPRYD4, SPTA1, SPTAN1, SPTB, SPTBN1, SQOR, SRI, SRM, SRP14, SRP68, SRP9, SRPRB, SRRT, SRSF1, SRSF2, SRSF3, SRSF7, SRSF9, SSB, SSBP1, SSR1, SSR4, ST13, STAB1, STAT1, STAT2, STAT3, STAT5A, STAT5B, STAT6, STEAP4, STIM1, STIP1, STK24, STMN1, STOM, STOML2, STRAP, STRN, STT3A, STT3B, STX11, STX12, STX4, STX7, STXBP1, STXBP3, SUB1, SUCLA2, SUCLG1, SUCLG2, SUGT1, SULT1A1, SULT1A4, SULT2B1, SUMF2, SUMO2, SUN2, SUOX, SURF4, SUSD2, SVEP1, SWAP70, SYAP1, SYNCRIP, SYNE2, SYNE3, SYNGR2, SYNJ2BP-COX16, SYNM, SYNPO, SYNPO2, SYPL1, TAGLN, TAGLN2, TALDO1, TANGO2, TARDBP, TARS1, TAX1BP3, TBC1D13, TBC1D9B, TBCA, TBCB, TBCD, TBL2, TBXAS1, TCP1, TECR, TES, TF, TFAM, TFG, TFRC, TGFB1I1, TGFBI, TGM2, TGOLN2, THEM6, THOP1, THUMPD1, THY1, TIAL1, TIMM44, TIMM50, TIMM9, TIMP2, TJP1, TJP2, TKFC, TKT, TLN1, TLN2, TM7SF2, TM9SF3, TMBIM1, TMCO1, TMED10, TMED2, TMED4, TMED7-TICAM2, TMED9, TMEM109, TMEM11, TMEM14C, TMEM167A, TMEM198, TMEM205, TMEM256, TMEM33, TMEM43, TMOD1, TMOD3, TMPO, TMSB4X, TMT1A, TMX1, TMX2, TMX3, TMX4, TNC, TNFAIP2, TNPO1, TNS1, TNS2, TOLLIP, TOM1, TOMM70, TOP2B, TOR1AIP1, TP53I3, TPD52L2, TPI1, TPM1, TPM2, TPM4, TPP1, TPP2, TPPP, TPPP3, TPR, TPSAB1, TPT1, TRAP1, TRAPPC3, TRAPPC4, TRARG1, TRIM25, TRIM28, TRIO, TRIP10, TRPV1, TSG101, TSN, TSNAX, TSPO, TST, TSTD1, TTC38, TTLL12, TTR, TUBA1A, TUBA1C, TUBA4A, TUBB, TUBB2A, TUBB4B, TUBB6, TUBB8, TUFM, TWF1, TWF2, TXN, TXNDC12, TXNDC17, TXNDC5, TXNL1, TXNRD1, TYMP, UACA, UAP1, UBA1, UBA2, UBA3, UBA6, UBA7, UBAC1, UBE2D3, UBE2H, UBE2I, UBE2K, UBE2L3, UBE2M, UBE2N, UBE2O, UBE2V1, UBE2V2, UBE4A, UBQLN1, UBR4, UBXN1, UBXN4, UCHL1, UCHL3, UCHL5, UFC1, UFD1, UFL1, UFM1, UFSP2, UGDH, UGGT1, UGP2, UMPS, UNC45A, UPF1, UQCRB, UQCRC1, UQCRC2, UQCRFS1, UQCRH, UQCRQ, UROD, USO1, USP14, USP15, USP47, USP5, USP7, USP9X, UTRN, VAMP3, VAMP5, VAPA, VAPB, VARS1, VASN, VASP, VAT1, VBP1, VCAN, VCL, VCP, VDAC1, VDAC2, VDAC3, VIM, VPS11, VPS13C, VPS18, VPS25, VPS26A, VPS26B, VPS26C, VPS29, VPS33A, VPS35, VPS45, VPS4A, VPS4B, VSIG4, VTA1, VTI1B, VTN, VWA5A, VWF, WARS1, WASF2, WASHC4, WASHC5, WBP2, WDR1, WDR81, WFS1, WNK1, XPNPEP1, XPNPEP2, XPO1, XPO7, XPOT, XRCC5, XRCC6, YAP1, YES1, YKT6, YWHAB, YWHAE, YWHAG, YWHAH, YWHAQ, YWHAZ, ZNF227, ZYX
Column: gutjnl-2021-324603supp011.xlsx-Proteome-Gene

Paper: PMC9554031
